Gene lists read by software from the paper's tables and supplementary files (Rummagene). Names were converted to human gene symbols, whatever the organism studied; row order is not kept.

Genes (155): CHRNA5, MTPN, CENPL, GEMIN2, KNSTRN, C2CD2, PLA2G4A, TBC1D19, GSDME, ARMCX2, ADHFE1, PAFAH2, F3, ERLIN1, RBM23, ANLN, COL6A3, PMF1, KCTD20, CDC20, DHX33, DEPDC1, RMI2, PIP4K2A, NDC80, RAP2C, GLI4, UHRF1, EPDR1, NXT2, ACOX2, GPX8, MCRS1, METTL4, PARP2, LRP8, HS3ST3A1, DDIT4L, MPHOSPH9, SLC26A4, CITED1, APOLD1, NUF2, CDKN2C, SKA1, CAV1, CYP1A1, KBTBD11, CCDC68, MND1, WDR76, EMG1, RPL39L, MGP, IFI35, HMMR, SGK1, DCK, PRXL2C, AOX1, NEIL3, AGPAT5, CCNA2, VPS36, H2BC15, PIGB, JAZF1, PSMD3, CTNNAL1, SMC2, CDC45, MELK, RAD51AP1, FOXM1, RELN, HYAL3, H3C3, ACOT4, PFAS, SERPINI1, TMEM14A, ARMH4, SLCO1B3, NOP53, TMEM59L, SLC41A1, ARL2, C2CD5, SHISA2, RAB9B, ERCC6L, NCAPG, SCNN1D, CAP2, AURKA, PIMREG, ISOC1, ORC1, PHLDA1, SLC6A8, SCG5, RCSD1, CDC7, RFWD3, CENPM, POLE2, CENPH, NLGN1, EVA1C, ACAT2, COL5A1, CENPA, TMEM217, KCNS3, TIPIN, COQ3, KIF4A, CEP55, BRIP1, ZBTB4, NCAPD2, ATP6AP1, PTDSS2, NGFR, NAT9, TMEM17, PTTG2, PRADC1, IL17D, RACGAP1, MRPL48, DCTN4, HJURP, CLDND2, FUT4, RFC4, MCM7, TMEM38A, KIF15, BUB1B, RBPMS2, LRP4, RABGGTB, BTBD10, PHTF1, FBXO27, SPC25, GNE, TGFBI, MTFR2, PRR3, ZNF17, TNFSF13, PLEK2, CDCA3
Column: 12885_2020_7531_MOESM2_ESM.docx-0-Gene_Symbol
Caption: Microarray profiles using JMJD6 overexpression and siRNA mediated depletion in MCF-7 and MDA MB **2**  Additional file 2. List of genes co-regulated by both JMJD6 and EZH2 in MCF-7 cells. FC represents Fold Change

Genes (489): CATSPER1, METTL4, DEXI, TUBB2A, ERLIN1, ASB13, CXCL1, DNAJB2, STIP1, HJURP, DUT, ADAMTSL5, SYT1, CLBA1, MLH1, UHRF1, SOCS2, SLC1A3, BUB1B, MRPL3, LGMN, TOP2B, KRCC1, KPNA2, CCNF, TRRAP, MOCOS, WDSUB1, APOLD1, THOC6, KIF20A, MFSD1, MUTYH, SIRT4, BTBD10, TMEM41A, NUF2, ABHD15, DRC10, HIBADH, CALU, ISOC1, TRIB2, RAP2C, DEPP1, CD83, ANP32B, GJB2, LRP8, PDZD8, BCAT1, KCTD20, SLC25A43, SCG2, RGS17, CTPS1, PRR11, NSRP1, TMEM109, METTL18, IGFBP3, PHACTR4, EPHX1, ZNF558, IGF2BP3, MPND, H2AC6, NFE2L1, CDC7, DCAF12, POT1, TMEM126A, LCP1, H1-2, TBC1D17, ATP6V1E2, COPS7A, RFX5, SERTAD1, PIGB, GNE, ESPL1, B3GAT3, ZNF213, TSPAN1, PCCB, SYNCRIP, MCM10, ENDOG, VRK2, PRMT6, SMIM7, OXSM, AMT, KIF23, ADHFE1, KIF4A, TFAP4, AKR1B10, PIM1, CYBC1, CPS1, ILF2, SLC10A3, CDC45, CALB2, CARD6, TTI2, TASP1, POLD1, YPEL5, MINAR1, RFWD3, PAFAH2, LSM2, VASN, GPX8, ARL6IP6, BORA, EPDR1, G0S2, CYB561D2, ATP1B1, DUSP14, CENPL, PLD5, NRTN, RBM23, TM7SF2, EVA1C, IKBKE, METTL25, TOPBP1, PSMD9, IL6, ARL1, MTMR2, ARL4C, PPFIBP2, UBE2T, ABCA3, TBC1D7, RABGGTB, CABLES2, EZH2, CDCA3, CCNB1, COXFA4L3, NAF1, AIM2, BFAR, KNSTRN, PLAC8, NCAPG, SNRPA, CCDC9B, ALDH16A1, POLE2, AGPAT5, SLC7A5, ERMP1, TMEM18, TP53INP2, KAT8, AOX1, PSMG1, MND1, NUBPL, TRIM52, SIPA1L1, HECTD3, DCP2, ETV4, EPHX4, CHST7, CTXN1, HES6, TSEN15, ZNF521, PAG1, SPATA2, CCBE1, NEIL3, EXOSC8, NXT2, FASTKD3, E2F8, MCM7, SLC41A1, SKA1, GFPT2, EXOSC7, SLC30A3, PRIM1, MAL2, ALDH9A1, PIP4K2A, MFSD2A, TROAP, ARNT2, GJA1, MPDU1, H2BC21, MELK, KCNK6, CD151, SERPINI1, PRXL2B, FANCI, LZTS3, IFI6, WT1, CTSO, NUP35, NQO2, GARRE1, TTC31, RGS4, MAP1LC3B, PTGER4, REEP6, BNIP1, PFAS, MCM3, MAEL, PTTG1, CXCL16, SHMT2, CCDC43, CDKN3, KLHL28, MRPL1, NPAS2, RAB38, CRYL1, PGAP2, AURKA, ZNF425, ADSL, H2BC17, CYTH1, SLC35B1, PLCZ1, FOXM1, PPP1R35, AKTIP, TCTA, CEP55, CTBS, APOO, EIF2D, C2CD2, SPC25, H4C1, CA11, PLA2G4C, ANKRD13A, HSPB1, FBLN7, AHCY, SPSB2, H2BC12, PSG4, OARD1, EID2, TMEM71, SRXN1, C1QBP, RRAS, ZNF432, SDSL, GRK6, TST, HMGB2, FOLR3, RNF20, MRPL42, ANKLE1, TUFT1, GLYCTK, SLC38A12, NCAPD2, NINJ2, WDR6, LMBR1L, LRP4, TCN1, DHX15, ARRDC3, RBM28, FRK, ROR1, DHX33, ORC1, SKA3, HAUS7, TMEM17, ZFP3, CYB5R3, CYP1A1, TLCD1, KRT80, MRPL9, GTPBP2, MOGS, OPN3, NDRG1, RAB9B, TICRR, MCRS1, SLC9A9, GEMIN2, AAAS, LAPTM5, PHLDA1, SGSH, CTSV, USP16, CLEC2B, PIWIL4, MXRA7, NTN4, PSMD3, NOX5, UTP18, DDIT4, TMEM87A, TMEM62, SLC46A3, GSS, CDC20, PARP2, VPS54, ANGPTL2, TBC1D31, KCNJ11, MRPL48, H2AC17, TNFSF9, C2CD5, SESN2, NOC3L, STEAP1, DEPDC1, CYP1B1, DDX21, CDCA8, TMEM254, APOBEC3B, PIP5K1C, THBD, SLC6A8, AQP11, PTGES, HRH1, RFC4, PIR, MPP4, DEF6, CAPNS1, DLD, NSMCE4A, BIK, PLEKHA4, TMEM184B, CCN2, ACOX2, RACGAP1, SLC12A2, DORIP1, CTH, ARPC1A, DBF4, SHISA2, RTN4IP1, HAUS8, SURF4, PRADC1, NEXN, DNM1, TMEM79, PRR3, CTSH, CAMLG, ASB9, PEX11B, CCT6B, CENPM, MPHOSPH6, SPSB1, DCK, DCTN5, UFSP2, CITED1, MPHOSPH9, TIPE3, NPDC1, F2RL1, CNTNAP1, ZNF488, DLGAP5, KIF15, METAP1, TACC3, ERCC6L, ORMDL3, P2RX4, FOXO4, RFESD, ATG2A, POLR2G, NDC80, COL15A1, SCG5, CCDC92, ZBTB4, KIFC1, MAGEA6, PAN2, MYO5C, CCDC102A, TESK2, GPX3, PSMB10, TMEM187, E2F1, EMG1, AGA, NDRG3, ZBTB47, ENC1, KIF14, VPS37B, ELOVL7, IDE, TMEM86B, ARAF, KRTAP13-1, PPP1R3C, FHOD3, FDXR, EVI2B, WDR76, CXorf38, NR1H3, FAM241B, CCNA2, GLT8D2, PREB, FIBP, TMEM45A, RABEPK, MAF1, LRRC49, OMA1, IFI44, ANKRD46, KIAA0513, ANLN, POLA2, ACP2, PMPCB, TRIT1, PKMYT1, BRIX1, BTN3A2, KLHL2, CAT, CDCA4, ANKRD29, SNAPIN, MFSD6, MAPKAPK3, CHAF1B, PDCD2L, TMEM14A, TTK, CCDC51, CEMIP2, MAD2L1, DPYD, AURKB, CDR2L, RWDD1, DCTN4, SRP72, SLFN12, DBNDD1, PARP1
Column: 12885_2020_7531_MOESM3_ESM.docx-0-Gene_symbol
Caption: Microarray profiles using JMJD6 overexpression and siRNA mediated depletion in MCF-7 and MDA MB 2**3**  Additional file 3. List of genes co-regulated by both JMJD6 and EZH2 in MDA MB 231 cells. FC represents Fold Change

Genes (12): PARP1, DNAJC21, IDE, NDRG1, AURKA, ADAM17, BRIX1, CISH, IGF2BP3, RAD1, AURKB, SIRT4
Column: 12885_2020_Article_7531.nxml--Gene_Symbol
Caption: We chose few individual genes listed in Table **3**  Peak regions associated with regulated genes used for PCR validation of JMJD6 binding in ChIP assaysIGF2BP3SIRT4AURKAAURKBADAM17RAD1BRIX1DNAJC21IDEPARP1NDRG1CISH

Genes (14): CISH, ADAM17, ACTB, EZH2, IGF2BP3, DNAJC21, NDRG1, AURKB, IDE, SIRT4, JMJD6, PARP1, TBP, AURKA
Column: 12885_2020_7531_MOESM1_ESM.docx-0-Target
Caption: isolated using Trizol (Invitrogen, CA) as per the manufacturer’s instructions described earlier [8]. Briefly, **1**  Additional file 1. List of primers used for real-time PCR and ChIP-qPCR

Genes (40): WDR76, FOXM1, CEP55, HJURP, NUF2, ERCC6L, CENPL, RFWD3, CDC45, AURKA, CDCA3, CCNA2, KIF15, RACGAP1, RFC4, POLE2, SKA1, DCK, NCAPG, CDC20, CDC7, BUB1B, CENPM, KIF4A, NEIL3, PARP2, ORC1, NCAPD2, MCM7, MND1, UHRF1, MELK, DEPDC1, METTL4, NDC80, SPC25, ANLN, MPHOSPH9, EMG1, PFAS
Column: 12885_2020_7531_MOESM5_ESM.docx-0-Common_genes
Caption: treated breast cancer cells was publicly available and downloaded for analysis (accession number GSE30670) [1**5**]  Additional file 5. DREAM target genes co-regulated by both JMJD6 and EZH2 (DOCX 14 kb)

Genes (12): TIPIN, HMMR, H3C3, SMC2, PIMREG, CENPH, PMF1, RPL39L, RAD51AP1, CENPA, CDKN2C, BRIP1
Column: 12885_2020_7531_MOESM5_ESM.docx-0-Exclusive_genes

Genes (70): FANCI, CCNF, PKMYT1, SHMT2, CDCA4, AAAS, TMEM109, TSEN15, TMEM18, TOPBP1, MAD2L1, HAUS8, MUTYH, HMGB2, E2F8, MCM3, APOBEC3B, POLD1, ARRDC3, NSMCE4A, MRPL3, H2BC21, H4C1, TROAP, CDCA8, H1-2, E2F1, EZH2, STIP1, TACC3, PIM1, PTTG1, PGAP2, NOC3L, HAUS7, SYNCRIP, BRIX1, H2BC17, TTK, GRK6, EXOSC8, H2AC6, MCM10, CCNB1, AURKB, DUT, ESPL1, TFAP4, UBE2T, KPNA2, KIF14, DCP2, DLGAP5, H2AC17, KIFC1, ARL6IP6, GTPBP2, DHX15, PRIM1, DDX21, PRR11, SNRPA, DBF4, AGPAT5, CDKN3, KIF20A, KIF23, NUP35, SKA3, POLA2
Column: 12885_2020_7531_MOESM5_ESM.docx-0-Exclusive_genes_1

Paper: PMC7694428
